Source: Rummagene, which extracts columns of genes from supplementary tables. Genes are given as human symbols even where the study used another organism, and not in the table's order.

Genes (262): C10orf88, EARS2, ARMCX1, KLHL33, PTGIS, SBK1, SACK1D, SRRM4, TUBA8, FKRP, MTRFR, PPP1CA, CARM1, CRTC1, TLNRD1, NDRG4, PITPNM2, RNPS1, GRK3, CBFA2T3, CNTN1, PPP1R1A, LPCAT4, ATF5, GCH1, PCDH8, DUSP3, SPIRE2, CDR2, ZNF574, H2AJ, CBLN1, EFNA2, CALM3, ZNF441, CAMSAP3, PUS1, ELAC2, CACNA1G, GUCY1A2, SLC30A4, PDZD7, CDH8, PDE4A, KCNJ12, ENOX1, EFNB3, SMIM17, NPHS1, DYRK1A, AACS, PBX4, NAA20, UBE2L3, NOMO3, DYM, RCVRN, NETO2, ANKRD54, MUC6, FLYWCH1, KLC2, NF1, DPH1, DYNLT3, PI4KA, ZNF285, KPTN, RPS6KA5, G6PD, KCNJ14, PSMD12, KCNN1, ZNF213, ADAMTS8, MSL3, ZNF493, CDH24, XBP1, ALKBH5, INSM1, TOM1, CARMIL3, PRNP, CYP2E1, VPS39, KCNA4, VAT1L, CTCF, ZXDB, ARNT2, SIRPA, RALBP1, HS3ST4, KIAA0753, RUNDC1, ASPHD2, BORCS8, RIT2, PAFAH1B1, GABPB1, CTSA, ANKRD34C, DTX1, RASD2, SERINC3, NOLC1, RIOX1, SLC7A4, RRAD, LIN52, PVR, ANO5, PARG, TRIP11, MGAT3, CDK5R1, ERICH6B, GNA11, KRT8, ZCCHC18, RAI1, ESRP2, PRMT5, CSTF1, BICD1, GDPGP1, CREBL2, AASDHPPT, ZNF528, CALY, RAB12, PLCXD1, HSD11B2, DDX6, FBXO27, HAPSTR1, KPNA3, GFOD2, DCAF4, FBH1, KCTD2, PLPPR2, SPOP, HSD11B1L, MINK1, GPI, TXNRD1, HDAC5, MYBBP1A, CEP76, MBTPS1, KISS1R, AMBRA1, TTC39C, FBXO22, MDGA2, FOXRED2, ASPDH, LSM14B, P4HA3, BSCL2, LRRC37A3, RTBDN, KAZALD1, ZNF749, KBTBD4, EDN3, ELL, MTCL1, ARMCX5, ARF3, SLC66A2, CALB2, TTC19, CFAP119, B3GNT4, JKAMP, TXNDC11, PRC1, ATP2A3, NARS2, NTN4, RTN2, FXYD7, GGNBP2, B4GALT5, PTPRO, POLE, ZNF219, TMEM266, ZNF329, LDAF1, FZR1, VSTM2L, XIAP, SPRED1, GALK2, SLC25A14, NOP56, AGAP2, ASMTL, ST8SIA1, ADRA1D, ADAD2, RCN1, CFAP410, EIF2S3B, BICDL1, DGKH, CLDN6, CCND2, DOK4, OAT, ELFN2, CCL3, CA11, ACP2, PLXDC1, ARHGEF25, MAP1S, TMEM229B, ATG13, SLC35D4, MARK2, PIWIL4, DUSP14, BTBD18, IGFBP6, PRPSAP1, CAMKK1, FOXJ2, PEX26, SNURF, SMARCD1, ZIK1, SPRYD3, YJEFN3, CCDC87, ARMCX2, DEGS2, NLK, SLC17A7, TOM1L2, FRMPD4, WIZ, JSRP1, MBOAT7, RAI2, GRIA4, KDM2B, SLC5A3, POLR3E, HRH3, NMRK2, PCNT, MPP2, GPR83, TULP2, SIN3B, HNRNPL, TMEM59L
Column: elife-70779-fig8-data2.xlsx-Raw_enrichment_results-Unnamed_682
Caption: of the adjusted p-value of each term. See also Figure 8—source data 1 and **Figure 8—source data 2**  Enrichment results of the genes in the consensus module (colored ‘turquoise’)

Genes (260): RMC1, LRRC4B, SLC7A6, SVIP, TIGAR, KREMEN2, GPRASP2, SYCE1, SYNDIG1, GOT2, POLR2E, RINL, MIEF1, PVALB, MAST3, CACNB1, ZFYVE1, MADD, PBX4, ZNF530, ZFP91, ELMOD1, ARG2, ATP6V0D1, CARMIL2, MFSD12, SFXN3, SUGP2, ZNF263, TMEM62, MN1, MANSC1, ITFG1, ALOX15, VPS33B, GABRA5, DRG2, FAM180B, SESN3, SS18L1, HPS4, LIN7B, YWHAB, SEH1L, NPAS1, CA10, PGM2L1, ZNF213, RTN1, DMXL2, TOP1, ZNF544, C17orf107, ZNF335, KREMEN1, WASHC2A, STK35, GLCE, M6PR, KCTD17, LGMN, CKAP5, GID4, KIRREL2, CMTM1, RNF128, SUCLA2, MYG1, SLC7A8, SLC23A2, HROB, NKX1-2, RHEBL1, SBNO1, C2CD5, IKBKG, DCAF11, ITIH2, CHAF1B, EID3, DACT3, DDX54, RADX, CABYR, CIT, GALNT9, TOLLIP, PSMD11, MTCL1, CFAP61, TBC1D10C, CCDC144A, TMEM132C, B4GALT5, SLC12A1, SUMO3, SOCS7, PROSER3, OLFM4, AMER1, LMTK3, RCOR2, TOMM40, KATNB1, ARSG, GAS7, WDHD1, MIEF2, CDYL2, SYTL5, SLC9A5, NOS2, MARCHF9, DEDD2, RALBP1, TMEM191C, EPS15L1, LRFN1, LSM14B, PTPRO, HS3ST3B1, HDAC5, CNIH2, YIPF2, PEG3, ZNF229, ESYT1, BTRC, FARSA, STS, SCAF1, FZR1, KCNG1, ZNF69, LINGO1, OCEL1, ZNF821, ARMC7, AMDHD1, WFDC1, MSANTD4, VAT1, ZNF681, BAIAP2L2, HSDL1, PRNP, SPTBN2, PEAK1, SCML2, UBE2G1, PLEKHA5, FAM117A, ASMTL, TMED3, RAE1, ZIK1, DCAF12L2, LILRB5, TMPRSS9, GPR68, CYGB, STARD5, TENM4, FBXL19, DLEU7, THAP11, HEATR3, INSL3, HS3ST2, KLHDC2, RAP1GAP2, ABCA3, ELOVL3, GGNBP2, SLC37A4, AKAP11, MNT, DENR, RAB35, ARL14EP, CLEC4G, ZNF93, ZNF541, PPHLN1, SETBP1, TMEM191B, LOC122526780, TCP11L1, PIP4P1, YPEL1, ATG13, MTRFR, SYNDIG1L, ZNF468, LIPG, PRPS2, LHB, TMEM97, GNG3, GCAT, GRIN2A, GUCY1A2, CRYM, SULT1A2, KCNC3, GSG1L, APC2, PIWIL4, SPRN, TSLIG3B, OPA3, TM6SF2, SLC32A1, DHRS11, CDR2, TUBA8, UBFD1, ELAVL3, RASD2, SNAP29, GNRH2, TMEM132E, DNM1L, RDH11, BCAS4, FXYD7, RGS9, THYN1, CPNE7, KLHL26, DTWD1, TMEM121B, LETMD1, ARMCX3, SUPT16H, LONP1, ACOT4, C2CD4C, REX1BD, KRT18, ZNF774, PSTK, RHOF, WARS1, ZC3H7A, CDKN2D, CABLES2, TFF3, TRAPPC2, SERP2, GPR19, ATP2A3, CHD3, PGAM5, GJD2, STK26, EEF2, CEMIP, IGFBP6, VAPA
Column: elife-70779-fig8-data2.xlsx-Raw_enrichment_results-Unnamed_683
Caption: of the adjusted p-value of each term. See also Figure 8—source data 1 and **Figure 8—source data 2**  Enrichment results of the genes in the consensus module (colored ‘turquoise’)

Genes (263): ACTR5, P2RX5, RAB2B, CARM1, WDR4, PLK5, KIF23, ADSL, ADAD2, SIX4, LRFN1, RTN4RL2, C12orf75, SMARCA1, ACTN1, STAC2, ACAD8, ABCB9, PEX26, NUDT15, TOMM34, CA7, PCDH20, RAB39B, ABHD8, LINGO1, CDKL5, PLD6, GID8, CSTPP1, ELK3, RDH11, MEIS2, ZNF430, PRICKLE1, FBXO34, DUT, PRMT7, TMEM191B, HLF, NAPB, UBOX5, CHMP1B, ZNF845, RNMT, CACNG5, TEKT5, HYOU1, CCDC34, ZNF263, ZNF174, MEIS3, CCDC88C, LYSMD2, GLTPD2, NBR1, RSL1D1, PITPNM1, SLC35E1, CAMTA2, PSMD7, VAPB, FERRY3, TIMM29, ZSWIM9, TSPAN7, XBP1, ENOX1, GLT1D1, ZNF830, CYP2E1, EDC4, ERICH6B, VSTM2B, HSD11B2, VAPA, TOP6BL, ADARB1, POLE, CHST15, SHROOM2, EID2B, CYP27B1, PNMA1, BCL7A, CDH22, PKMYT1, EIF3L, ARK2N, TVP23B, ANKRD42, SHC2, CELF2, YARS2, IPO4, USB1, TLNRD1, MAPK1, APMAP, PPP1R3E, SIRT4, SV2B, DHRS11, NACC1, MAST3, KCTD1, DDX55, SSTR2, GABRG3, LRFN3, MYO5B, TMSB15A, MYO15A, CARMIL2, TUBGCP4, MN1, GPRASP3, ALKBH8, MOAP1, PRR36, GBF1, DCTN5, ATP9A, MFSD12, BRCC3, EPOP, MEAK7, PARD6A, SLN, STRN4, DGCR6, OTUB1, ZNF93, EARS2, SPATA2L, ACACA, MEX3B, CALCOCO1, ADNP, SESN3, QPCTL, CCNF, TMUB2, ANKLE2, SULT2B1, ACOT4, SULT1A1, RNASEH2B, B4GAT1, ZNF134, SPRYD3, CNTN5, CBARP, TMEM184B, KBTBD3, DNAJC24, UBE2L3, NLGN4X, HROB, GSK3A, SLC16A8, DMKN, CHGA, AR, ASAH2, PDE1B, TTC9C, PIP5K1C, SIM2, CCDC86, ZNF180, NUAK1, MAP2K4, LTBP2, C19orf73, PRMT1, CMAS, ERVK3-1, NPHS1, RBBP7, AP1B1, MINAR1, DPCD, GARIN5A, VCPKMT, LENG9, ZNF304, PTPRT, ITGA3, ARMC6, JPT1, PLCB1, ZNF682, ANKRD29, TBC1D8B, HS3ST2, PHKB, RBFOX2, TMEM191C, BICDL1, TOX3, TTC19, DBNDD1, BEAN1, B4GALNT1, HOMER3, RNF41, RIC8A, KAT7, SLC27A2, MXRA7, SPNS2, CENPN, ARMCX2, KCNAB3, FNDC3A, RAB3A, CDKN1B, MED31, KCTD4, CSRNP2, AP1S2, MLLT1, STX1B, RASGRP1, CRTC1, IDH3A, EEF2K, KCTD17, WDR25, POLD3, CELF1, MMP21, GABARAPL1, BORCS5, KAZALD1, KLK5, UNC45A, TUBA1B, ACSL4, AVP, NLK, RITA1, SPATA2, CSTF3, BCAT1, CHGB, ZNF878, BRSK2, MOSPD1, NPIPA9, ZNF551, HRH3, ZBTB7A, REXO1, SBK1, SBNO1, GNG7, NKPD1, PLEKHA5, CDK5R1, SARM1, SS18L1
Column: elife-70779-fig8-data2.xlsx-Raw_enrichment_results-Unnamed_684
Caption: of the adjusted p-value of each term. See also Figure 8—source data 1 and **Figure 8—source data 2**  Enrichment results of the genes in the consensus module (colored ‘turquoise’)

Genes (263): ZNF154, TMEM184B, LEO1, OAT, DGKE, PDHA1, PRPS1, ZNF549, ZFY, FANCA, DMXL2, EIF3C, HOMER3, TRMT6, GNAO1, FBXL20, AREL1, ENTREP2, MED26, TRPC6, ZNF668, FKRP, RABGGTA, GATC, PPP1R1A, JMJD6, REPS2, RTL8B, MADCAM1, ARHGAP44, BEX5, MEX3B, TMEM143, MPHOSPH8, PGAM5, TIMM50, SUGP2, DDA1, HRH3, EFNA2, RAD51AP1, DOC2B, FAM234B, ATF5, PPP1R16B, GPRASP1, NLRP2, B3GNT4, CDK17, NUAK1, CDH13, SLC35F4, NAPG, SHISA9, MBD1, ZFP1, JOSD1, ZP1, ZNF814, PKNOX1, PIGT, ATXN7L3, GPR176, SLC35F2, TOX4, USP31, TNPO2, LRRC49, MYBBP1A, PVR, STS, ESCO1, ZNF410, ANKRD52, MRM1, FBXO3, AASDHPPT, ACY3, PKP2, MCHR1, KLF16, TP53BP1, MOAP1, CDADC1, VPS11, VPS33B, METTL15, CDKL1, CHP2, NEFH, POLR3B, CDH3, CES4A, REXO1, CENPV, ARVCF, ZFP3, TUBA8, ST8SIA1, ST8SIA5, FASTKD5, KBTBD4, TEDC2, PPM1F, SYTL2, SIRT3, UBFD1, BCR, CABYR, SLC25A42, COG1, PUS7L, DUSP3, IER2, ZNF626, KCNG1, PDK2, ASB16, EFL1, GNAL, ASIC2, YPEL4, ATRN, SUCLA2, CARMIL3, CIC, PCBP3, CAMKK1, MYADM, ELMOD1, TMEM223, GNAS, MATK, IGFBP6, SLC29A2, SYNDIG1, BCAS4, RCN1, DNAJA4, SRSF6, OCRL, B4GALT6, ST8SIA2, PITPNB, SULT1A1, PJA1, DIRAS1, KPTN, MMP15, PRPH, LONP2, ZSCAN22, ZNF682, TIGD7, COPS2, FGF8, VSTM2B, DYRK1B, ASAH2B, ATP6V0D1, NPHS1, DGCR2, KLHL1, BAIAP2L2, PIP4K2B, SYNE4, TGFBR3L, SLC22A17, SULF2, FNDC3A, EIF2S3B, SPC24, VSIG10L, ALKBH5, SPRED1, KREMEN1, SLC25A41, TMUB2, BEGAIN, CMTM1, SHANK1, MINK1, CASK, RAD51D, SARM1, HLCS, SYT12, CREBL2, CBX5, TMEM132D, CLDN6, THAP11, ANKRD24, GLB1L3, LGMN, MOB2, CHRDL2, ALOX15, C19orf12, ITGA3, DDX55, UPF2, TCEAL1, METTL1, INTS6, UROS, GGA3, MPPE1, SBNO1, FLCN, PARD6A, RAB35, PAK5, ERICH6B, HES7, UBR7, DDX28, USP10, KIAA0513, IDH3A, CYP24A1, PNMA1, PSD, ZBTB7A, ZNF597, TMPRSS6, SYCE1, SLC17A7, POLR3E, RBBP7, CLEC16A, GID8, PDE4C, XKR7, PIK3R2, SACK1G, AGAP2, CLCN4, FOXRED2, CACNG4, MADD, STIP1, CDC50B, PLBD2, PPFIA3, EEF1A2, SPHK2, ARNT2, ACP2, YIPF2, DMWD, BTRC, FOSB, DHPS, SERP2, UBE2L3, GALNT16, KRAS, TADA2A, ACTN1, POU6F1, RTL9, C17orf100
Column: elife-70779-fig8-data2.xlsx-Raw_enrichment_results-Unnamed_685
Caption: of the adjusted p-value of each term. See also Figure 8—source data 1 and **Figure 8—source data 2**  Enrichment results of the genes in the consensus module (colored ‘turquoise’)

Genes (265): ARMC6, TMUB2, ATP23, CHMP1B, KIF21A, NPAS4, PVALB, CCDC92, DPCD, NPM3, ZSCAN1, CAPRIN1, RPH3AL, PSPC1, SEC61A2, FUT1, HS3ST2, ME3, SAMD14, VAMP2, TMEM117, KLF16, PWWP3A, YPEL1, PRMT1, MANSC1, SELENOV, XRRA1, RTL8C, KLK7, TMEM191B, DNAJC5, DYRK1A, CMTM4, RTBDN, DUSP8, STARD5, XBP1, MPP3, DDX28, BORCS8, MIEF2, DNAL4, ESYT1, CHGA, WDR74, CSNK1G2, TMEM38A, CFAP20, VAT1L, MARCHF9, ZSWIM9, RAB37, NEUROD2, PRPF19, RMI2, MAPK6, MADD, CYP24A1, SLC17A7, EARS2, HTR2A, CPEB1, AP1G2, AKAP1, PRSS8, SH3KBP1, ZSWIM4, THAP10, REPS2, SIAH3, RIC8A, MYG1, MOCS3, LZTS3, DENR, GAL, SPRING1, MED9, KCNB1, SYNDIG1L, ZNF473, IFT38, FBXL15, RAB9B, KCNK4, DCTN5, DLK1, ARMH4, ZNF587B, NUP88, GID8, GALK2, SLC9A5, HDHD2, ATCAY, ANKEF1, ZNF615, GPRASP2, ACOT8, TMEM145, YBX2, CDADC1, KIRREL2, TANGO2, CHRNA5, ZNF174, CLTCL1, GPR19, MYPOP, RAB3A, POLR3B, UBR7, CELF1, SYNGR4, GLB1L2, GTPBP3, PDXK, TSHZ3, SLC35D4, ELAC2, TIMM29, ZNF66, PSMD13, CEP126, FTCD, SHD, GALNT16, CSTF2T, LASP1, CARMIL2, TMEM132E, PRKCB, ANKLE2, RIC8B, NKX1-2, TOX2, ACACA, MFSD11, N4BP1, DDX10, ALOX15, THUMPD1, PRKCG, ZNF280B, GATC, SSTR3, BMP2, THAP11, NOP9, THOC5, KCNA1, EIF3C, MTHFD1, RASGRP1, RTN2, FAM174B, NHS, MAP1A, FAM180B, RTL9, SPIRE2, C17orf107, SV2B, ESRP2, ADISSP, KPNA3, SLC38A8, CS, B9D1, CLPTM1, HCCS, DNMT3B, ATL1, ASGR1, KRABD4, DNAJA4, RASL10B, OR2C1, PSMC4, TUNAR, RUNDC3A, BIRC2, BRI3BP, REM2, PCDH8, SLC2A11, TM7SF3, SNAPC2, PAK3, TMEM184B, SLC4A8, C2CD5, SSBP4, SHROOM2, SPATS2, UNC119B, ENTPD6, NUDT15, XPNPEP2, DLG3, ZNF584, GPRASP1, PDE1B, SLC39A9, ACYP1, GUCY1A2, AFG3L2, ASXL3, C19orf12, KCNA4, FAM161B, UBXN6, KCNQ2, ATP2A3, KIAA0513, CPNE6, EDN3, TCP11L1, ZNF653, ZNF213, ZNF287, MAST1, SLN, NPAS1, NSMCE3, ZNF134, DPAGT1, GRB2, HCN2, CLIP3, GLTPD2, FAM209B, GNAL, MRTFB, DUSP14, UNC119, RASL10A, LYSMD2, TBC1D24, ADAM12, BOLA2, AMFR, ZNF626, MMP17, BUB1B, ZNF521, JOSD1, ST13, PSMD12, GSE1, ATXN7L3, SKA1, SUGP2, GSG1, RDH13, ANKRD13D, CLP1, CRB3, DACH1, THOP1, APAF1, DDX55, TANGO6, SRSF6
Column: elife-70779-fig8-data2.xlsx-Raw_enrichment_results-Unnamed_686
Caption: of the adjusted p-value of each term. See also Figure 8—source data 1 and **Figure 8—source data 2**  Enrichment results of the genes in the consensus module (colored ‘turquoise’)

Genes (262): EEF1A2, SULT1A4, PYGB, SMARCA4, SENP8, PRMT5, ADISSP, PPIP5K1, ZNF610, NMRK2, AACS, RIC8B, ZCCHC18, TIPE1, PRPF40B, FAAP24, ESRRB, PKP3, MAPK6, GRIN2B, AP3B2, ZNF512B, SCAF1, NYNRIN, BORCS5, C16orf95, TBC1D3L, MSL1, SIRT3, ATP6V0C, SLC27A2, PARN, SNN, PPP1R9B, KCNJ4, C2CD2L, RNF112, ACVR1B, ZNF263, DCAF11, DKK1, SEPTIN5, SUCLA2, MPHOSPH8, RASL10A, PPM1E, SMIM10L2B, MBD2, CABP1, RAI2, SPNS2, KPNA3, CALCOCO1, FBXW8, ESRP2, KCTD1, MINK1, MPPED2, NECAB3, CHRNA3, ZNF554, FADS6, MBTPS1, B4GALT5, FARSA, SPPL3, B3GAT1, QPCTL, CHMP1B, REXO5, LIAT1, SPRYD4, RANGAP1, MAST1, CSTF3, PLA2G15, PMEPA1, CHRNA4, ANKS1B, BBC3, GDAP1L1, CTXN1, ZNF174, SGSM1, CDYL2, ASB2, CYP27B1, CSNK1G2, SLC35F2, KCNC3, RRAD, DGCR6, COQ6, PALM3, TULP2, RUNDC3A, CERS3, GGNBP2, GRIN2D, POLR2A, CHRM5, KPNA2, C12orf43, DCX, ELFN2, DDX28, PGAP3, PARD6A, CDC25B, RAE1, CELF1, DACT1, AP1B1, CATSPERZ, DBF4B, SPATC1L, ULK1, DLEU7, CBLN1, NAALAD2, NLRC3, UBFD1, KRTAP5-1, ELL, BOLA2, FAM174B, TMEM132A, PDHX, TMX4, PITPNM2, CCDC144A, SKA3, TCF25, PRDM4, FSIP1, MPP2, ALDOC, KLHL34, LRFN3, MEX3B, CARMIL3, PELI3, LTBP2, PPP1R1A, CRABP1, CDKN1B, GPRASP3, TESMIN, TRPC5, PRSS36, KCTD17, HAS1, MEGF8, PPP1R12C, ECSIT, ZNF66, C1QTNF4, NHS, PRPS2, DYM, ZDHHC5, CHP2, TNFSF9, RNF41, GINS3, KCNA5, PGS1, SLC47A1, C10orf95, ZNF382, NOL4, SLC16A7, SLC9A7, ZNF814, NPTXR, PPP1CA, RPAIN, DYRK1B, KLF16, CPT1C, DHRS2, NEU3, CEP76, KRAS, ZNF830, RNF157, CACNG3, SLC25A42, GNAZ, TVP23B, CDC123, FSD1, HSP90AA1, SCARF2, UTP14A, ZNF546, CHRM1, ZBTB25, ERVK3-1, NUP93, MOAP1, BIRC2, OLFM4, BCL2L10, AP3D1, C11orf87, KCNIP2, ALKBH8, EARS2, FGF8, HAS3, C14orf132, NEURL4, B3GALT5, TADA2A, ZNF329, NIPSNAP1, LSM14B, CAMTA2, SLC39A9, UNC119, ATP6V0D1, CACNG8, ABCD2, PFAS, CLCN4, SSBP4, MZT1, UBE2G1, SNAP25, SLC38A1, NIN, KBTBD4, MAPK1, FGF22, ZSWIM3, GATD3, RMC1, BCAT1, FAM171A2, NOVA2, TOX2, INSYN2A, ZMYM3, FNDC3A, MED21, ZBTB45, SIN3B, PPP1R37, RAI1, PLEKHD1, GPRASP2, GRIA4, YJEFN3, CCNE1, NUDT15, ABRAXAS2, ATP9A, COX10, ZNF430, GSE1, UNC13A
Column: elife-70779-fig8-data2.xlsx-Raw_enrichment_results-Unnamed_687
Caption: of the adjusted p-value of each term. See also Figure 8—source data 1 and **Figure 8—source data 2**  Enrichment results of the genes in the consensus module (colored ‘turquoise’)

Genes (268): PGBD4, PITPNM3, ELMOD1, EEF2K, CALR, ZSCAN22, PMEPA1, ZKSCAN2, CX3CL1, PRPSAP1, LRP3, RAB22A, MAP1LC3A, SENP3, METTL1, AKAP5, STXBP6, TRIM72, CDH24, TRPC5, GPR179, CENPN, FITM2, KBTBD4, ZNF829, CDH2, DCTN5, FAM180B, USP22, CDC25B, SS18L1, DCAF11, CDKN1B, LRRC28, CHORDC1, KCTD2, CKMT1B, MAP1S, ZSCAN18, SPNS2, LIG3, MTRFR, CYTH2, CTSD, GRK3, ESRP2, GARIN5A, ZNF597, TPBGL, RNF128, GNB5, XYLT2, CTSA, THAP11, RTN3, HEATR3, PRKACA, FAM234B, ZNF839, TIGD7, BEX1, NRSN2, ZWINT, ARHGAP20, TAMALIN, RAPGEFL1, JOSD1, UBXN6, CAMTA2, ABTB3, FAIM2, NKPD1, MBTPS2, DISP2, NPM3, FNDC3A, FBXO31, TRIM37, PRMT1, GLS2, CBX7, TXNDC11, ANKRD52, IPO4, MAPRE2, KCNJ4, RANGRF, SSTR3, EFTUD2, TESC, MEIS3, GPRASP3, LRRC56, C12orf43, KRAS, FGF9, EFL1, NDRG4, ANKRD34C, PALM, CHRNA5, BORCS8, PLEKHD1, BMAL2, SLC2A13, VPS53, AP2A1, PCNT, ZFP3, CARMIL3, CHTF8, ZNF493, SPATA2, MED21, MYPOP, AKAP10, UNC119B, TBC1D10C, PSMD13, RTL5, IRF2BPL, SEH1L, TNK1, DHDH, SAMD10, CYP24A1, ACTR6, PLCB1, SMIM10L2A, HSDL1, EEF2, ESRRA, VAMP1, THOC5, TMEM132B, CAMKK2, BCR, ARHGDIG, DPP3, SYNE4, GINS1, ZNF286A, TUNAR, SERINC3, TAFA2, LINGO3, ARMH3, PI4KA, PANK2, ZFP91, ZNF556, BTBD2, CDK16, DHRS11, PDGFD, MEIOC, MMP21, PPM1F, RAB3D, C16orf95, ARSG, MCOLN1, BCL2L10, DGCR2, CDADC1, KLF5, CSNK1G2, PTPRE, TOM1L2, PHLDB3, CACNG3, PUS1, KCNQ2, RAI2, TRAPPC2, GABPB1, ARVCF, GPR176, KLHL13, LRRC55, ST8SIA3, SACK1G, VRK1, FJX1, NPIPA2, VWCE, SLC68A1, FAM222B, MAP3K10, SART3, ELAVL1, ABHD12B, IGHMBP2, MACROD2, DLEU7, FBXO3, H2AJ, ZNF544, CBX5, CBX6, SCARB1, AREL1, MYBBP1A, ZNF649, CBX8, HSD11B1L, KLHL26, MSL1, KLHL1, RNMT, SCML2, DDX10, UBR7, C17orf107, G6PC3, NUDT15, MSANTD4, PLA2G15, TMEM59L, CARMIL2, TSHZ3, MYO5B, DUSP14, HINFP, SLC7A6, HCCS, LIN52, MBOAT7, PNMA8B, DNAJC24, NF2, NCAN, SLX4, MC1R, ZNF430, STMN3, PDPK1, FARSA, NPIPB12, AIRE, ZNF28, PSMC4, MPPE1, OCEL1, CILP2, HOMER2, AMIGO2, DAAM1, SYT5, TRAP1, CAMK1D, ZNF441, PLD6, PSPC1, PIGS, RNASEH2B, CES4A, RNF41, ZC3H7B, FAM171A2, CCDC177, PSMD3, AP1B1, PRDM15, CELF6, CABYR, SLC25A14, IQSEC3
Column: elife-70779-fig8-data2.xlsx-Raw_enrichment_results-Unnamed_688
Caption: of the adjusted p-value of each term. See also Figure 8—source data 1 and **Figure 8—source data 2**  Enrichment results of the genes in the consensus module (colored ‘turquoise’)

Genes (266): TMPRSS9, JPH3, RAPGEFL1, NOVA2, GID4, RPS6KA4, ESRP2, TRAF3, AP3D1, HPS6, PCSK2, CHRNA3, RBM11, MINK1, ADNP, LRRC10B, UROS, GNPTAB, DACH1, ZNF223, ATP8A2, NEFH, GFOD2, ADAMTS10, PGAP6, NUP88, PAK5, GSS, ELAVL3, ZNF329, SYT3, INTS6, SLC8A3, KCNN1, CABLES2, ZNF519, MEIOC, ZBTB7A, RAB22A, SSTR2, MYBBP1A, RCN1, VAPB, ZNF208, SPTB, B4GALT6, ACTR1A, TTC19, SBNO1, BRI3BP, SYNDIG1L, ADCY9, C14orf132, ERVK3-1, PPP2R1A, ACSL4, TRIM9, SMG8, CALM3, FBXO21, SEZ6L, SLC39A6, POLR2A, TRAPPC2, PRMT7, STRC, KLHL26, UNC79, BTBD2, HS3ST4, FAM234B, CLTCL1, ZNF585A, SLC35F2, CDH13, CFAP410, CABP7, ZNF468, ZNF521, TTC9B, LILRB5, B9D1, JKAMP, IL11, ZC3H7A, BEX1, WIPF2, SLC8A2, FLCN, CSNK2A1, MISP, CIPC, SACS, OR2C1, ZNF714, ADAM11, EPN3, MRM1, SIK2, CLEC4G, BMAL2, KBTBD3, ZFTA, FXYD7, ELFN2, ADGRL1, TULP2, C11orf87, ABCG4, LHB, TPCN2, JOSD1, GEMIN4, LRRK2, SLC16A7, FNDC3A, CDKL5, NR4A1, ZNF324B, CCDC3, BTBD1, CDADC1, EIF2AK4, SLC37A1, RNASEH2B, CACNA1G, CAPRIN1, CES5A, PPP1R3E, POLR3E, RNF24, FLOT2, ZG16B, ZNF280B, NACC1, ATF5, ARHGAP36, ZDHHC24, ZNF335, NOVA1, GOT2, RAD23A, SPRYD4, HSD11B2, USP22, IRF2BPL, ANKRD52, AP1S2, PITPNM1, CAMTA2, MYO5A, PKP3, NEDD4L, ALKBH6, ZNF57, KIAA0753, NANP, TCEAL1, ZKSCAN2, RTN4RL2, RACGAP1, CCDC86, FAM180B, CITED1, ARMC7, LYSMD4, PDE1B, UCHL3, ZNF843, SLC9A6, PHLDA2, TMEM132C, TMED3, TTPAL, USP11, KLHL42, ALDOC, GALNT9, RABGGTA, ERC1, HOMER3, ARIH1, CSDC2, CPNE6, RAD51D, PITPNM3, TANGO2, SLC2A11, NOS2, PBX4, FBXO31, ZNF878, GSG1, TM6SF1, BCL11B, LRRC4C, PTGES3, BLOC1S3, CHP2, SOCS7, SPPL3, PIANP, NMT1, PRDM4, RIMS4, CIAPIN1, VSTM5, RNF34, KNSTRN, EEF1A2, TM7SF3, SNAP29, TM6SF2, CBLN4, AFG3L2, TBC1D3L, SEMA6B, WDR44, TMEM106C, MIEF1, TUBB3, TRAP1, IFT38, ANKRD29, C1QTNF4, EBF3, NOMO1, GRIA4, MAP3K10, YJEFN3, DPF1, FXR2, KCNIP2, CPEB1, LONP1, NDEL1, ANKRD27, LMNTD2, KLHL13, PEX26, CBX4, SLC12A6, CCDC177, UBE2D1, PTCHD1, KLHL35, ADAD2, HDAC5, UNC13A, CORO1C, CPT1C, DNAL4, DNAJC5, CBX7, WBP11, UTP4, LYSMD2, MBD1, KPNA3, UBE2O, PANK2, LMTK3, MAZ, PPM1H, CAMKK2, SLC7A6
Column: elife-70779-fig8-data2.xlsx-Raw_enrichment_results-Unnamed_689
Caption: of the adjusted p-value of each term. See also Figure 8—source data 1 and **Figure 8—source data 2**  Enrichment results of the genes in the consensus module (colored ‘turquoise’)

Genes (265): PTHLH, NRXN2, TDRD12, LIPC, CNTN1, SGSH, SUMO3, NLE1, TMPRSS9, KSR2, ADAM11, ZNF324, HROB, PLA2G15, MAP6, KLHL42, GLT1D1, CKMT1A, SEZ6, CILP2, PTMS, SLC12A5, ZNF77, LRRC56, EPOP, ZSCAN2, VAPB, CTSF, MMP24OS, ADSL, ASB7, CARS1, SLC5A2, SULT2B1, WSCD2, SPINT2, ZNF845, SRXN1, GRIN2B, NRIP1, MYCBP2, TUBA8, NPIPA5, PARPBP, ALOX15, ZNF628, YPEL4, NOP9, TM6SF1, CLIP3, DESI1, RNF26, POLE, ZNF675, ZNF285, CDH8, TMOD2, ZNF512B, PDHA1, AP3D1, MED21, AMFR, DRG2, GLS2, MSANTD4, KIAA0753, MZT1, SEZ6L2, MED9, CABIN1, CAMTA2, EXOC3L2, ZNF653, YWHAB, TCERG1L, PPP1R1A, MAP1S, RPAIN, LPCAT4, AACS, RTBDN, CCDC157, TXNDC16, GDPD1, CDADC1, STK26, YJEFN3, DOK4, LHB, SFXN2, SENP3, ESCO1, AZU1, KRT86, RASGRF1, COL2A1, RAB11FIP3, ADAM21, NPTXR, ZNF493, DDX10, NLRC3, ATP7B, DUSP14, KLK10, GLRA2, ZNF41, GPR179, RERG, GLOD4, CRTC1, KCNJ12, VRK1, NUP88, BFSP1, SUGP2, DDX55, KLHDC4, JPT1, BBS4, SPINDOC, RIMS4, AKAP8, STARD5, DCAF11, PDK3, ADCY9, MOCOS, FAM222B, ZNF473, CDK8, CORO7, IER2, CCDC32, SLX4, LENG9, TTC9B, PRMT7, SEPTIN5, LRRC55, SYNGR1, API5, PPM1H, NIP7, ZNF544, CAMKK2, MYZAP, TCP11L1, NECAB2, GNG7, COG1, CHD3, PRKCB, ZNF93, SLC8A3, GNAS, PDHX, SLC22A17, ZNF610, TTC39C, ASPHD2, KDM8, COCH, PDXP, STRN4, ACBD4, PRR36, MCTS2, RHOF, ZCCHC12, DEF8, ARMH3, WNT5B, RSL1D1, ADRA1D, RAB3A, SKA1, CPAP, GID8, RTN4R, CENPV, PPFIA3, DMKN, RNF34, SYAP1, RAB15, ARHGAP20, CDC6, ISM1, PPRC1, ZNF875, MOCS3, TFAM, ZP1, FLYWCH1, FDXACB1, NLK, TIPE1, LOC122526780, KPNA3, MLLT1, BUB1B, GRP, AASDHPPT, PKNOX1, CCNP, P2RX6, CACNA1G, PARD6A, KPTN, SYT7, ACY3, GAREM1, AURKA, THAP11, AP3B2, KRT17, OTUB2, GSG1L, DPY19L2, CREB3L3, LTBP2, ZNF584, AP2A1, CDR2, CA10, PRRT2, TCEAL1, JPH3, NAP1L2, CEP76, SMPD3, TAF4B, RNF24, GNAZ, RNF112, CYP46A1, INTS6, ADAM12, ANO1, WFDC1, MYH10, PRIM1, FGF13, DLEU7, SVOP, WDR44, RTN1, STMN3, RASSF7, C1QTNF4, ZDHHC22, WIPF2, OPTN, THOC5, ZNF559-ZNF177, ASIC1, PPP5C, DCX, CBX6, NACC1, CS, PANX1, CYGB, AMN
Column: elife-70779-fig8-data2.xlsx-Raw_enrichment_results-Unnamed_690
Caption: of the adjusted p-value of each term. See also Figure 8—source data 1 and **Figure 8—source data 2**  Enrichment results of the genes in the consensus module (colored ‘turquoise’)

Genes (263): RANGAP1, CLP1, CYP46A1, UPK1A, KCTD1, MEX3B, YPEL2, TMEM63C, SYN1, TP53RK, IL13RA2, MEAK7, ESYT1, NUDT21, ZSCAN2, CA10, NOS2, PIGQ, RAB9B, GIT2, SCARF2, EML1, RAB27B, DLEU7, ALG11, HEXIM1, HOMER2, GLTPD2, HSP90B1, KRT81, C19orf73, HRH3, MFSD11, EDC4, TMEM97, ALDH1A2, RCVRN, SART3, HSD17B12, SBK1, TRIM69, RASGRP2, PTPRS, GPR162, FBXL14, TASP1, TMUB2, NOLC1, ALKBH5, ZNF132, BCR, CBX7, LEO1, USB1, SMARCD1, STRN3, HCN4, TAF4B, NGB, SCAF1, CACNA1A, PFKM, RTN4RL2, ZNF430, CORO7, HPS6, RFC5, EXOSC6, KDM2B, PLD3, KCNC3, RBBP9, MN1, ALOXE3, FAM110A, GFOD2, SLC38A6, KREMEN2, HAS1, SYT5, HSPA14, STXBP6, DEAF1, RAB3A, ZCCHC3, GPR137C, KPNA3, KLF5, FJX1, GNG7, GNA11, GCAT, CCDC91, RPAIN, RUSF1, AS3MT, MAST1, CSTF1, PDE4C, HAP1, RNF34, CCDC92, ARVCF, PITPNM3, MRM3, MBTPS1, DRD2, TMEM191B, TMEM132C, NPAS1, USP25, ZNF180, ATF5, KCNG1, SHANK2, CHIC1, TRAP1, SEZ6L2, H2AJ, DAGLA, CACNG3, HOMER3, BEAN1, PPP2R2D, GSPT1, TBC1D3L, GUCY1A2, PTGES3, MMP24, AP1G2, LOC122526780, SLX4, DNAJA3, GALNT9, WFDC2, H4C16, C11orf87, ADAM20, SLC25A41, FLOT2, DDX24, DBNDD1, EFTUD2, MED6, ZCCHC12, SLC26A11, PIP4K2B, CELF4, ADRA1D, VSTM2B, MED31, DGAT2, STIM1, RASL10B, RBBP7, PRICKLE1, RNMT, HS3ST2, WASF3, ZNF287, RAI1, CHRNA4, RAB37, TNFRSF11A, CDT1, KLHDC4, ZNF681, DISP2, SIK2, INSYN2A, ZNF592, CCDC106, EPS8L1, USP2, ZFP3, LDOC1, ZSCAN22, YWHAB, RNF215, BMAL2, RMC1, TM2D3, NYNRIN, RORA, ADORA2A, ZFP90, GJD2, GMPR2, TMEM272, SHD, RPUSD2, GIT1, CATSPERG, SLC47A1, TAC3, PRPF19, DNAJC5, TMEM191C, PHYHIPL, SYAP1, ZNF878, KBTBD3, PIN1, GAL, TNFRSF13C, MARK2, ZNF529, SAMD10, HS6ST2, MGAT3, SH3KBP1, STEEP1, KICS2, JSRP1, CSTF3, EPS15L1, EIF5, DBP, ERCC2, GPR83, GPHN, SNAPC2, LMNTD2, CCNP, MINAR1, ASXL3, R3HDM4, ZNF528, NAPA, EDN3, ZNF208, FXR2, TOM1L1, GGA3, GSG1L, NF2, TPX2, RRP1B, PRNP, DPY19L2, PGAM5, CCDC87, ESRRB, ATP8A2, LANCL3, PTPRO, PNMA8A, DIRAS1, MIP, IER2, SYNGR1, KRT17, SLC7A6, RNASEH2B, SLX9, BMERB1, ARMC6, ZNF93, LASP1, DOC2A, BCL7A, GPI, OBI1
Column: elife-70779-fig8-data2.xlsx-Raw_enrichment_results-Unnamed_691
Caption: of the adjusted p-value of each term. See also Figure 8—source data 1 and **Figure 8—source data 2**  Enrichment results of the genes in the consensus module (colored ‘turquoise’)

Genes (265): USP10, CHRNA4, ZSWIM9, ATP7B, SIPA1L3, MED6, CTU2, TTC9, NOVA1, MPND, RHOF, GLT1D1, RAD51, KLHL34, ZNF493, APP, GNPNAT1, ZNF726, ATXN7L3, ZNF519, GPR179, SULT1A1, SORD, MRLN, PPP2R1A, PGBDF, CDH7, ZNF213, OGFOD1, REX1BD, THAP11, HEXIM2, GPC3, TESMIN, ESRP2, LRRC4C, AP4S1, AARS1, PDXK, TMTC1, MACROD2, B4GALT6, WNT11, MAP7D2, XBP1, FARSA, TMEM74B, ZNF563, H2AJ, RRM1, INTS6, PRKACA, FDXACB1, MAP4K2, SUGP2, EML1, TMEM38A, TUNAR, HEXIM1, ZNF682, NMT2, HSDL1, KCTD1, BAHD1, KLHL22, PROSER3, SPRYD4, DRICH1, PLXDC1, ANKLE2, NUP88, SARM1, CORO1C, EIF3C, ATRX, TMEM97, RNASEH2B, LSM14B, RAB40C, TMED8, PTHLH, EBF3, ZNF132, PIWIL4, KRT8, ZDHHC5, DHX40, UCHL3, ABCC1, TLCD3B, PGAP6, P3H3, SPTBN2, CDH3, ASB8, GAS7, POLR1G, ZNF569, PVR, ENDOV, TRAP1, PRMT7, EPN1, ZCCHC18, RCOR2, SEC14L4, WBP11, PPRC1, SLC24A3, GLT8D2, KLHL13, ALKBH8, CD276, EIF2S1, MED31, DGCR6, LRTM2, TMEM132D, AASDHPPT, SLC25A42, TOM1L1, IRF2BPL, CPEB1, HS3ST4, B3GNT4, MAPK6, RABGGTA, KCNH4, DNAJA3, SEPTIN3, PNMA8B, BTBD1, MMP15, MIEF1, ATP9A, TOMM34, ACOT8, KCNB1, CACNB1, TAOK3, NOG, ATP2A2, CNNM2, CACNA1A, PPP1R12C, RIT2, TMEM185A, ZNF554, GALR3, CMTM1, POLE, PRMT1, ADCY9, CDIP1, VAMP2, SYNGR1, SSBP4, THY1, RORA, CDS2, EPS8L2, KRTAP5-7, RASSF7, FLCN, ZNF628, GBF1, ACLY, TP53TG3D, KCTD13, CLP1, ZNF534, DLEU7, SEZ6, SHISA9, CABP7, CCNE1, C17orf100, UPB1, ZNF324B, TRMT61A, SCML2, USP31, RBBP7, SHFL, SPTBN4, SPRED1, RNF6, MEIS3, ARNT2, PITPNM3, CORO6, GRB2, LINGO3, DYNLT3, AKAP10, TEF, ZNF473, SLITRK1, NKRF, XPOT, GARIN5A, DPYSL4, ZNF592, TK1, FEN1, TIMM22, UQCC1, ZW10, KISS1R, GGN, CKAP2, NAB2, KIAA1549L, TPM1, FXYD7, HAP1, LETMD1, XKR7, TINCR, RNF41, FZR1, ZNF57, GPR12, PRNP, ADSL, TANGO2, ZKSCAN2, TCEA2, YPEL4, EFNB3, KDM2B, TMEM132A, ALPK3, ARHGAP20, DOC2B, CDC50B, GID4, ST8SIA3, KCNQ2, CA11, STXBP6, NPEPPS, JPH4, PLEKHA5, FAM209B, ZNF521, PUS7L, ZNF91, CBFA2T3, PCBP3, PRIM1, PPFIA3, CRB3, ELAVL1, DEGS2, MINK1, MIEF2, CD82, HIPK4, ELK1, MAPK1, ZNF512B, NRSN2, NOL4, JPT1
Column: elife-70779-fig8-data2.xlsx-Raw_enrichment_results-Unnamed_692
Caption: of the adjusted p-value of each term. See also Figure 8—source data 1 and **Figure 8—source data 2**  Enrichment results of the genes in the consensus module (colored ‘turquoise’)

Genes (264): PPP6R1, RAB40C, CAPRIN2, SIPA1L3, USP22, GLS2, BMP4, NOMO3, CA12, PARN, CYP24A1, ATP7B, SESN3, KCNC3, COCH, TRMT6, NOP9, KPTN, TCERG1L, WARS1, SLC35E4, OR1F1, SOCS7, HLF, FBXO3, WDR44, ADORA2A, KREMEN1, CMAS, CDT1, NOLC1, GUCY1A2, SCARB1, CIPC, ZNF675, CCDC184, SACK1G, DUOX2, CORO7, EFNA2, SIN3B, SYT4, TRIB3, ZDHHC5, DGKE, ELL, TMEM255A, TMEM132D, CDKL5, VPS33A, TCF20, MAP3K9, CARMIL3, DOC2A, ZNF556, ZNF385C, ELMOD1, GNS, DGCR2, BCL2L10, CCDC91, CHGB, LIAT1, MAP2K4, SEC14L6, DRD2, GRK3, FHIP1B, EIF3C, SDR9C7, TULP2, ZNF66, DHPS, NOVA1, LMO7, LRRC4B, TSHZ3, COL6A1, TM6SF1, UBXN6, RPAIN, ANAPC7, TMX3, KCNQ2, ZSWIM3, GNB3, HPRT1, PI4KA, BOLA2, TSLIG3B, EIF1AX, DESI1, TAF4B, PFAS, SEPTIN6, TOP6BL, MED9, KDM8, VMA12, CDH2, SIK2, DPF1, ANKRD54, ZSCAN5B, SLC25A17, NUP93, EEF1A2, INSM2, GIT2, TOMM40, CCDC6, BCR, KCNAB3, BTBD18, ALPK3, ASGR1, TSPAN18, TANGO6, MRPL10, NPHS1, NF1, TMEM143, FOSB, C17orf100, SLC39A6, SAFB, SNPH, MAPK3, HRH3, SLC17A7, GRIK4, CCDC188, STAC2, IGHMBP2, HS3ST4, CA7, SUGT1, MMP17, ICAM5, MGRN1, WDR24, GVQW3, ESCO1, CADM1, PSD, ZNF630, EVPL, SLC41A2, SPRED3, STOML1, ZSWIM4, HDX, C14orf132, SAMD10, OTUB1, CHTF8, ZNF324, ADAD2, ZNF610, CD6, TMEM117, RAB22A, FMNL1, SUDS3, GIT1, TSPAN7, FLRT3, ARMC6, C17orf107, EGLN2, ACSL4, DRG2, DEGS2, GGA3, CLTC, PGAM5, INSM1, TMEM59L, NEDD4L, TNFSF9, SMPD3, NTRK3, USP12, ANKRD52, NXPH4, CLP1, TM9SF4, BAG5, ABR, BCL7A, GNG7, STK32C, RADX, GATD1, CSNK2A2, ZNF208, ACLY, ADCY9, DLG4, ASXL3, KRT18, SPTBN4, RPTOR, WBP11, ZNF317, ADSL, CEMIP, FKBP4, CALR, ZNF77, SLITRK5, CPT1C, GSE1, PIGT, ST3GAL2, RUNDC3A, RAD51, INA, FAM171A1, TIMP2, CDK8, GATD3, ATCAY, BORCS8, KRTAP5-8, ARG2, MLX, CDIP1, RHOF, ADGRL1, MTHFD1, SAMD15, API5, MBTPS2, EARS2, VSTM2B, MPHOSPH8, INCENP, SPAG4, KIRREL2, ADAMTS5, ZNF468, CSRNP2, ZNF778, HEXIM2, SLC7A6, CCDC106, CACNB1, DEAF1, DDX28, CALM3, GCHFR, ALG11, RERG, VPS35, SEC14L4, LOC102724594, SPATA2, GGNBP2, PPP2R5B, RNASEH2B, INTS6, HSFX1, AP3B2
Column: elife-70779-fig8-data2.xlsx-Raw_enrichment_results-Unnamed_693
Caption: of the adjusted p-value of each term. See also Figure 8—source data 1 and **Figure 8—source data 2**  Enrichment results of the genes in the consensus module (colored ‘turquoise’)

Paper: PMC9005191 (part 69 of 167)
